Gene lists read by software from the paper's tables and supplementary files (Rummagene). Names were converted to human gene symbols, whatever the organism studied; row order is not kept.

Genes (10): DLD, CDKN2A, PDHB, LIPT1, LIAS, MTF1, FDX1, GLS, PDHA1, DLAT
Column: Table_1.xlsx-S1-Table-S1_Pearson_correlation_analysis_between_the_expression_of_CRGs_and_the_enrichment_scores_28_kinds_of_immune_cells; Table_1.xlsx-S2-Table-S2_Spearman_correlation_analysis_of_10_CRGs; Table_1.xlsx-S2-Unnamed_1
Caption: was significantly negatively correlated with most of the enrichment scores ( Figure 1D and **Table S1**)  Click here for additional data file

Genes (120): BIRC5, SUSD3, BMERB1, HJURP, CHAD, SERPINA6, ACADSB, SBSN, STMND1, CACNG4, INPP4B, ADAMTS15, TTC36, UGCG, GPD1L, SERPINA11, DLGAP5, HPX, ORC1, MDFI, LRIG1, CXCL14, MCM10, IL6ST, TSPAN15, MS4A7, RAD54L, MINDY1, UBD, PIMREG, GJA1, FMO5, KIF12, STC2, SOX11, SEC14L2, EN1, LRG1, CA12, VWA2, CCNE1, RCOR2, ELOVL2, CCDC170, GP2, UBE2C, CDCA5, CPEB2, TMEM26, IGF1R, WWP1, BMPR1B, KCNJ11, PLAAT4, GAL, GLUL, MYBL2, TSC22D3, ASS1, DEGS2, PIP, MLPH, TTC39A, LYPD6, ZMYND10, KIFC1, IQGAP2, KLK10, AIF1L, GRPR, PLK1, PTTG1, CCNG2, GSTM3, ELOVL5, TTK, SCUBE2, SEMA3B, NDC80, SLC7A5, KDM4B, CDC45, SCCPDH, PTPRT, CLIC6, SLC40A1, ABAT, REEP6, CERS6, CISH, TMC5, TPX2, DNALI1, KIF20A, KIAA0040, NRIP1, SKA1, HMGCS2, PDZK1, MELTF, SLC16A6, SYT9, TTC6, CCNB2, TRIP13, SERPINA5, KIF2C, INAVA, ZNF552, CDCA3, CAPN8, NPNT, PEX11A, ANLN, PRR11, UBXN10, C4B, CENPW, WNK4, PTGER3
Column: Table_1.xlsx-S11-Table_S11_Prognostic_analysis_of_120_cuproptosis_phenotype-related_DEGs_using_a_univariate_Cox_regression_model
Caption: was significantly negatively correlated with most of the enrichment scores ( Figure 1D and **Table S1**)  Click here for additional data file

Paper: PMC9544817
